Paper: PMC6168472
Source: Rummagene, which extracts columns of genes from supplementary tables. Genes are given as human symbols even where the study used another organism, and not in the table's order.

Column: 41388_2017_26_MOESM1_ESM.docx-1-Table_S2_Somatic_mutations_identified_in_46_FFPE_PCa_samples_by_targeted_sequencing_2
Caption: analyzed by using disease-targeted sequencing in 46 FFPE samples (patient information see Supplementary Table **1**)  Supplementary Material
Genes (27): AKAP9 APC AR CDK12 CDKN2A GLI1 IKZF4 KDM4B KMT2D MED12 NCOA2 NIPA2 NKX3-1 NRCAM PDZRN3 PIK3CA PTEN RB1 SCN11A SPOP SYNE3 TFG THSD7B TP53 ZFHX3 ZNF473 ZNF595
